Source: Rummagene, which extracts columns of genes from supplementary tables. Genes are given as human symbols even where the study used another organism, and not in the table's order.

Genes (6): RPS29 SIRT1 SLC16A7 SLC1A2 SLC1A3 SOD2
Column: fnins-14-616824.nxml--Genes
Caption: cDNA was subjected to RT-qPCR using the suitable primers (reverse and forward: 0.3 μM; **Table 1**)  Forward and reverse oligonucleotide sequences of target gene primers for RPS 29, SIRT1, Bcl2, SOD2, MCT1, MCT2, GLT1, GLAST, Na+/K+ATPase, LDHa, and LDHbRPS29SIRT1Bcl2SOD2MCT1MCT2GLT1GLASTNa+/K+ ATPaseLDHaLDHb

Paper: PMC7844160
